Paper: PMC11520165
Source: Rummagene, which extracts columns of genes from supplementary tables. Genes are given as human symbols even where the study used another organism, and not in the table's order.

Column: 12951_2024_2911_MOESM3_ESM.xls-Sheet2-Antibodies_for_cellular_experiments
Genes (6): ALOX15 FTH1 GPX4 NCOA4 MAP1LC3A GAPDH
